Paper: PMC12639385
Source: Rummagene, which extracts columns of genes from supplementary tables. Genes are given as human symbols even where the study used another organism, and not in the table's order.

Column: main.nxml-Table_3-Receptor_Tyrosine_Kinases
Genes (26): FLT1 FLT3 FGFR3 DDR2 EPHA2 EPHB2 FLT4 NTRK3 AXL ERBB2 RET EGFR FGFR2 NTRK1 MERTK MET RYK PDGFRB ROS1 EPHB3 FGFR4 ALK STYK1 FGFR1 ERBB3 PTK7

Column: mmc1.docx-0-Unnamed_0
Genes (36): C6orf89 CAMTA1 TLE1 AGO2 TMPPE ZNF766 CTNND1 TP53 CPA1 BRWD1 PIK3R1 DNTTIP2 CHST5 CEP83 RRBP1 PHOSPHO2 LRRC8D FRMPD4 ENO1 RAX2 GATC TLR8 EVC PPP2R1A APOB COL11A1 JOSD2 SYNE2 CADPS ZIC1 GRIN2C FBXW7 ZNF449 IGFN1 MGAM2 GABRB1
